Paper: PMC10967759
Gene lists read by software from the paper's tables and supplementary files (Rummagene). Names were converted to human gene symbols, whatever the organism studied; row order is not kept.

Column: biomolecules-14-00377.nxml-Table_1-Gene_Target
Genes (8): PABPC1, EEF1A1, EIF4A1, RPL12, EEF2, HNRNPA1, COX5A, COX8A
